Paper: PMC12738735
Gene lists read by software from the paper's tables and supplementary files (Rummagene). Names were converted to human gene symbols, whatever the organism studied; row order is not kept.

Column: 41392_2025_2516_MOESM3_ESM.xlsx-Supplementary_Table_4-Unnamed_7
Genes (1534): ADTRP, IPCEF1, JAML, ITM2C, ANP32B, POLR1F, ST13, MTHFS, SYF2, CALU, DCAF7, SIRT2, NENF, CNPY2, NCOA3, PAPSS1, PRPF38A, MIER1, HDAC7, C19orf53, MRPL32, GPR183, UBASH3A, PLEKHO1, ACAA2, PDIA4, RABAC1, RABIF, TAGLN2, KIF3B, CHIC2, TSPAN17, ECHDC1, ILF2, TNIP2, PAM, NABP2, NDUFB8, SNX10, DUSP2, CST7, MCM5, RRM1, TSPAN5, AKAP9, NFKBID, PSMD1, TMEM167A, ADAM8, PAG1, SERINC5, SAR1B, EVA1B, ORAI2, LSM2, PPP1CB, S1PR1, SLC20A1, HBS1L, ATP5MC1, ATM, ZCCHC10, ANAPC16, BLTP3B, SLC35B1, RBMX, ATP2B4, IRF2, ATP2A3, GGCT, PDE7A, PTGER4, FOXP1, MBIP, RYBP, PNP, EHBP1L1, IGF2R, SMDT1, CLK1, IDH2, WASF2, DCK, HMCES, LRPAP1, CD7, SMCHD1, WNK1, CCDC71L, CTLA4, UXS1, CBX6, PRRC2C, PDE3B, YWHAH, RHOH, TSHZ2, MLEC, PCBP1, ANKRD13A, CAMTA1, CSF1, UBA5, AIDA, CMTM6, YTHDC1, GZMA, PRDX3, HEXD, CD2, ST6GAL1, EML4, DGKZ, MRFAP1L1, KHDRBS1, SURF2, SSR2, BHLHE40, MRPL33, TMBIM1, SPPL2A, TOP1, GDE1, ATXN1, PMAIP1, QKI, SAMSN1, FAM107B, TMEM70, CALM1, GPR171, F5, CD3G, RBM41, AKAP11, SNRPB, PELI1, AAK1, ZC3H12A, STIP1, MYDGF, TPM4, RANBP1, UBL3, SORL1, LETMD1, TNRC6B, GK, RRBP1, HDDC2, TRIM38, MIF4GD, SNRPE, ITGAE, S1PR4, LETM2, ICOS, CDK6, YWHAE, FBXO9, ZC3H12D, ERLEC1, N4BP2, ASL, PLEC, ADGRE5, TMEM63A, EIF3B, TMEM238, LAYN, CDC42SE1, CRBN, ANXA5, NFKB1, PPP1R16B, VASP, MPRIP, MAPKAPK3, USP3, SPCS2, KIAA0232, LAGE3, HSD17B10, CYB5B, CEP78, ARHGDIB, UBASH3B, TIPRL, ESD, RNF114, CKAP2, PRMT1, BPTF, ARF6, FBXO22, SRSF9, TM2D3, SAT1, STK38, SRSF3, ARID5B, RTCB, JOSD1, PCBD1, RCC1L, NOPCHAP1, CAP1, DKC1, PIH1D1, HSPB1, GTF2F2, HPSE, DYNLT2B, CD82, SOCS1, NDUFC1, TRIM8, SLIRP, R3HDM4, TGFBR2, VPS41, ACAT1, TYMP, ZC3H18, SRRT, MALT1, SPN, GPKOW, MRPL37, PHB1, ANXA4, NDUFAF8, ORMDL1, BUD31, LIMA1, IQGAP2, POM121C, DNAJB11, RAB8B, ZNF276, B2M, OTULIN, TMA16, TSR2, S100A10, VCP, NHERF1, SPOCK2, VOPP1, CD44, TRAF1, TNFAIP8, ARRDC2, EIF4G3, ARHGAP35, HIGD1A, TPST2, CYC1, IDI1, DDX49, FKBP11, HNRNPAB, IFT57, LFNG, KLF3, ANXA11, PPP1CC, ATP6V1H, MYL6B, SQSTM1, NFATC2, TNFRSF18, SPTAN1, MYO1G, TBCB, MPC2, SMS, EIF2B2, RGS1, EPB41, SLF1, CALM3, DDX3X, NEU1, PTPRJ, ERH, IER2, TBX21, HNRNPA1, PIK3IP1, RFK, PPDPF, RESF1, PSMD12, NDFIP2, ACADVL, SLFN12L, NECAP2, KPNA3, FXYD5, DDX6, SKAP1, MTMR6, LBH, SF1, PTPN6, ADAM19, CORO7, GZMK, POLR1H, PRMT2, EMG1, DDX39B, TNF, SLC27A2, AQP3, SELPLG, ARPC5L, NOL8, CASP6, TNFRSF1B, MAPK6, SRSF7, DARS1, GIMAP8, PSIP1, ETV7, DCUN1D5, SOD2, HSP90B1, SOS1, PFDN4, STAT6, ITM2B, NCOR2, LAIR2, ATP2A2, TRAF3IP3, PARK7, SELENOW, CD70, KCNA3, MAP7D1, ATP5F1E, CCM2, PPTC7, NNT, CCL4, LTA, TOB1, RCSD1, ARHGAP18, CYP20A1, SNRNP40, HECTD1, CRIP1, KCNN4, ADH5, RNF213, ING4, PGAM1, NFATC1, APOBEC3G, HNRNPL, BTG2, THEMIS, BANF1, EMC10, GAPDH, TRPV2, HNRNPR, SRFBP1, ADRM1, ZFP36L1, IPO7, IL16, HMGXB4, NLRC5, ATOX1, ANP32E, RHOG, HELLS, GBP3, TNFRSF25, EPC2, WDR54, MRPL14, NINJ1, HLA-DPA1, TSPYL1, ODF2L, TIMM17B, ENTPD1, ERN1, CD2BP2, USP4, PRDX6, ATP8B2, STK17A, TRIM22, SDCBP, CRIP2, LRRC59, NKTR, FOSL2, MAP4K4, TMEM123, SUZ12, TBL1XR1, BID, ELOVL1, CRYBG1, DDOST, PITPNM1, USP22, BZW1, MAP2K3, LENG8, AK3, ARL6IP5, RBL2, SH3BP2, SLC2A4RG, WBP4, PIK3C2A, NOP10, ING3, STK10, TMPO, RDH10, RGCC, G3BP2, STX6, NUDT2, REL, PPP1R35, CREB3L2, SYNE2, NUCLEOLIN, RAB29, PYCARD, NFE2L2, ATF7IP2, CD6, NFKBIZ, CISD3, TPR, THEM4, SRI, MRPS14, SMAD3, FOXP3, MRPL3, DENND2D, SNRPA1, RASGRP1, SNRNP70, ATG4B, TIMM13, CD40LG, PTMS, CTSC, CWC22, PMVK, SARAF, CAAP1, SDC4, TMED9, LGALS3, IL7R, ARHGAP30, HMOX1, GIMAP2, RICTOR, POLR2A, TMSB4X, KLF2, DDX5, TDP2, PEX16, CNTRL, ATP1B1, UBE2B, PPP1R10, HNRNPM, NCOA7, METRNL, CEP85L, PEBP1, VMP1, CUL4A, YWHAG, LMNA, IER5, MAD2L2, E2F3, CIB1, LRRFIP1, FAS, RNPEPL1, SIRPG, ANAPC15, MRPL4, IKZF1, RTF1, LSP1, NFATC3, NMT2, CHST12, FYTTD1, FAM184A, CHCHD10, GNLY, CCL5, XBP1, CD84, MALSU1, MCFD2, ZEB2, SEPTIN11, DCAF5, AKAP5, RPS4Y1, C16orf54, FLNA, AP2S1, TC2N, UPP1, SSRP1, CSGALNACT2, ARHGAP9, HMGN1, MADD, CD37, AK2, TNFSF10, FURIN, AK6, CHD9, MAZ, CLNS1A, TUT7, ARL4C, RCAN3, TRAPPC10, SYNGR2, AGAP2, CKS2, IARS1, CLIC1, SLC35E3, BUD23, MAPK1, CBLL1, RHOC, TRADD, TNIP3, KDM6B, PTPN22, SEC14L1, TRIM44, DIDO1, ATP5MF, TARS1, GMPR2, CTSS, PEX2, ILF3, MCL1, CTDSP1, NPDC1, ZFP36L2, GTPBP4, ECHS1, CD55, RASSF2, HELZ, GPSM3, ERCC1, TBC1D10C, BLTP2, ARAP2, FOS, SERTAD1, TNFRSF4, RASGRP2, HDLBP, SASH3, CD4, RPS6KA1, SH2D2A, ZNRF1, CRELD2, RAP2B, SCAND1, PSME2, MSI2, SNRPA, ERG28, SAMD9, CDK13, ST3GAL1, LRBA, HCST, EGR1, PSMC3, BCL3, TXNIP, EMB, BLVRA, HIVEP1, SBNO1, SIGIRR, PIK3R1, NIP7, RPS15A, FUBP1, RELB, CBX5, SURF4, LAPTM5, RBBP6, PDE4D, ILRUN, SH3BGRL3, HLA-DQB1, CDC14A, BBLN, TTC1, NAB2, HLA-DMA, BCL11B, RBMS1, PSMG3, CARD16, PHLDA1, VIM, CD27, TSPAN14, PDCD1, TRPS1, TFRC, NUP62, NTAN1, LRRC8C, SND1, RNASEH2C, GADD45A, GTF3A, TUBB, PAK2, MPHOSPH6, SFT2D1, PRDX4, BATF, CBX3, SUN2, NIBAN1, CALHM2, WDFY2, IRF1, TMEM205, ALDH3A2, FAM53B, RERE, TEX264, NR4A1, MYL12B, SEM1, SRPK2, RTF2, TIMM10, RNASEK, ISG20, NOL10, ADCY7, CD247, GNB2, NDUFC2, ANXA6, ACBD3, GPR65, ZCCHC17, IL12RB1, GOLGA7, SLC3A2, GBP2, GPRIN3, COXFA4, GIMAP7, PA2G4, LMNB1, UBE4A, SP140, GRSF1, CDC73, KLF6, FBXL3, S100PBP, ATP5MC3, CD3D, M6PR, ITPR2, RSU1, ZBTB7A, NFATC2IP, CHMP6, BTG1, SLFN5, ARID5A, UCP2, DUSP5, PCNX1, NOL11, SZRD1, STK39, NDUFA13, UROS, CD52, CD58, RASA3, NFKB2, BCCIP, RPAIN, SLC1A5, MLLT6, SLAMF1, VPS25, DYNLRB1, GPR155, HNRNPH3, CAPNS1, NCALD, KLHL36, NOSIP, MAP3K1, PMF1, ESF1, MRPL40, HS3ST3B1, MRPS23, LGALS1, PLEKHB2, FAM3C, DNPH1, KAT6B, ADAT2, AHI1, DDX1, CACYBP, GYG1, CTSA, MGST3, CAMK4, GALM, CGAS, HMGN2, COMTD1, ARHGAP25, FBXW11, CDKN2D, HLA-DPB1, SAMHD1, TRIM56, DGKA, SRP68, AP3M2, PSMD3, TTF1, MED28, PTTG1, HLA-DRB1, SPTY2D1, ID3, SESN3, GABPB1, STARD7, DCAF13, SELL, SYNE1, WSB1, TPT1, OSTC, SEPTIN9, OTUD5, DCUN1D1, DDX17, FAM89B, SLAMF6, TRPC4AP, PMPCA, TMED5, JPT1, ETHE1, STX11, RECQL, CLEC2B, MED10, MAF, ANKRD10, ZNF831, COPZ1, NCOA2, KLRB1, TRIB2, DOCK10, APOBEC3C, UGP2, MVD, ERBIN, SH3BP5, FYN, GALNT1, VAMP2, NR3C1, PITPNC1, SRSF6, UCHL3, SAMD3, PYHIN1, NABP1, CUL3, NDUFS6, CCDC82, UTRN, ANXA2R, TIPE2, PTMA, MYO1F, NPHP3, TXN2, STX12, MTHFD1, CNST, C12orf75, ACP5, RFC1, ELP5, PRDX2, DCPH1, CD47, S100A11, CDIP1, SMARCA2, SIAH2, P4HB, IL21R, SRGN, CASP3, JARID2, APOBEC3H, CDC25B, PTPRC, DEGS1, CAPRIN1, MZB1, TMT1A, CALCOCO1, RSRC2, PTGES2, ANTXR2, NDUFV3, DDX39A, HERPUD2, STMN1, KDM5B, CKLF, BORCS7, RNF125, ALOX5AP, DNAJC2, CNN2, HAVCR2, LSM7, SLC38A2, NPC1, VTI1A, TRAT1, MGA, ARL3, ZNF652, RHBDD2, USP12, VEZT, RPS27L, KCTD20, FKBP1A, KLHL5, FKBP5, PLEK, DAZAP2, FUOM, MRPS26, NME1, LSM3, SPSB3, BRD4, CXCR4, UBB, RBPJ, LAX1, GNAS, FCMR, CHD3, ZNF708, SLC16A1, PABPC4, BLM, GTF2H5, INPP1, PNKP, THUMPD3, C1GALT1, OAS1, SYTL3, HSP90AB1, RC3H1, CTNNB1, ITGB7, RASSF5, HNRNPA3, BNIP3L, CLEC2D, PSMD11, MGAT1, MICAL2, SNRPD1, PLAAT4, ARF4, ANXA1, CCDC69, PTGIR, MXD4, STAT3, JUND, MSN, POLR2H, FLI1, TCF7, FUT8, NSD3, SUPT5H, ADD3, RRP15, NELFCD, RPS21, NFYC, COPA, CNPPD1, SFPQ, PLRG1, FYB1, TLE5, MEF2A, PMM2, MGST2, PTPN4, SSBP4, BIN2, CENPC, RSL1D1, MAGEH1, NCK1, TRANK1, GLIPR1, CCND2, TPI1, IFI35, ANKRD39, STAU1, RPS6KA3, METAP1, KIAA0319L, CD74, SEC61G, RPL22L1, SAFB, NICOL1, PRKX, GOSR2, S100A6, TIGIT, SAR1A, THADA, LARP1, ISCU, DDHD1, PPP1R15A, CTDSP2, ZFP91, STING1, ZNF22, MBP, RAN, AKR1A1, IFITM2, PKM, LPIN2, SLA2, LPXN, TGFB1, TLN1, XIAP, UBE2Q1, EIF3H, AP1M1, PLA2G2C, PSTPIP1, ZNF281, UBALD2, CHST11, GNL3, MRPL17, SGTB, EVI2A, UBXN1, UBE2E3, HSP90AA1, UBQLN1, TBC1D1, MT1E, BST2, CEMIP2, RAB4A, SOD1, ZEB1, SPATS2L, ANKRD12, GTF3C6, LYST, HDAC2, HSPA5, STK4, SARS1, OSBPL9, TOMM22, TBC1D4, IRF9, RNASET2, KRAS, GBP5, RER1, RFTN1, SEC63, NAMPT, CORO1B, BCL2L1, LRCH3, DUSP4, SNX14, RPA3, LCP1, ZAP70, TXNDC17, TRAF3, GRAP2, EIF4E, CEBPD, ITM2A, GSTK1, BZW2, RANBP2, TRIB1, SRA1, NIN, PLEKHA2, HIF1A, HSPA4, FGD3, SVBP, SAE1, TXNRD1, TMEM43, TSC22D3, SERBP1, TBCC, ILKAP, VDAC1, METTL8, RBM17, PHB2, APEH, PHF6, ITGA4, PTPN18, RAB27A, DOCK11, ECI2, FBXO45, RGS19, TLNRD1, HSPD1, TMEM258, LSM5, VPS33A, RNF19A, HSD17B11, PPIL2, COMMD5, PLPP5, HERC5, SLMAP, PRPF38B, SHMT2, NUDT1, PTPN7, STK17B, STK11, TXNL1, ZC3H7A, KATNA1, DTD1, DNAJC17, ACTL6A, LYSMD2, TPMT, GARS1, RABGAP1L, SMIM10L1, ZFP36, PHF20L1, DEDD2, NMI, VAMP8, ORMDL3, MCUB, SPCS1, ODC1, EGR3, CCSER2, ATP5PF, LRPPRC, SATB1, APLP2, ASCC3, CCND3, ANP32A, CAPN2, CD96, IK, ZNF267, TCP11L2, MRPL52, NUDCD2, PRKCB, C15orf61, COTL1, VCL, PLK3, U2SURP, HTATIP2, TRIM14, N4BP2L2, BABAM2, TIMMDC1, TTC7A, INPP4B, SPTBN1, DESI1, MANF, RPL26L1, KAT2B, CD226, LEF1, PXK, PYM1, USP15, AFF4, IL2RA, FABP5, ZCCHC9, GLCCI1, HMGB2, APOL2, WSB2, JAZF1, RNF187, ATG101, ZFAND2B, SUDS3, TLK1, RIPOR2, IFT20, MYL12A, H2BC12, EZR, TMEM243, GIMAP6, TYW3, TES, RAB37, HSPE1, LTB, CCNC, REST, CREM, ELK3, PIM1, MACF1, SPAG9, MDH1, CXCR6, RBM38, CCDC66, IL2RB, RPS3, CIAO1, ANKRD13D, CTSB, ATP1A1, STAT5B, LYRM4, TMEM242, PXN, LMAN1, RTKN2, PBXIP1, ARHGEF1, ARRB2, MEX3C, SEC61B, FRMD4B, S100A4, POP5, RNF126, PHTF2, TIMM8B, SRSF8, CLDND1, HACD4, SYNJ2, USB1, PHF19, CINP, CSNK1D, SET, PIM2, DNAJC9, KLF13, PNRC1, ACTB, EIF2A, ACBD6, MRPL23, IL32, TRNT1, LYAR, DSTN, FTL, DUSP16, RUNX3, CSTF1, RTN3, ARHGEF6, ACOT9, NMRK1, CCT3, ARL8B, YWHAQ, ARHGEF2, ZNF706, AKT3, APBB1IP, SLA, PCMTD1, EPSTI1, EPN1, MAX, TIMCC, ERI1, SRSF2, IMP4, INPP5F, SMC4, ELF1, NAAA, IL12RB2, LNPEP, TP53INP1, SETD3, RAB5IF, GIMAP1, SLC7A5, ATP2B1, MYADM, CWC25, IL10RA, LMO4, ABHD17A, SEC13, KDSR, ACSL4, TRAPPC6A, RGS14, CASP8, SERPINB9, LUZP1, LMF2, YPEL3, UBR2, ICA1, GRK6, DMAP1, CDR2, ZNF224, EHD1, HNRNPA2B1, PSMA1, SEC11C, TIPARP, ZYX, NHP2, RBMX2, PRDM1, MFSD6, RPS19, PSME4, RBM39, HNRNPC, ROMO1, FTH1, DDIT4, SLCO3A1, MRPL10, GID8, ANXA2, PLP2, BCL9L, KMT2B, MTHFD2, ZMYM2, CD53, OXA1L, ZBTB44, STAT4, RAPGEF1, PTPN11, IFNGR1, ARL1, CREBRF, ID2, TRAPPC3, CD69, NFE2L3, PIGT, TAPBP, AHNAK, OSTF1, PTPN2, CCNDBP1, PURB, SKIC8, TNIP1, HOPX, LASP1, TESC, UTP11, PSMC1, COX20, DDAH2, KIF2A, RTN4, PALM2AKAP2, ATP11B, NSUN6, EVI2B, CEP164, MAPRE2, GIMAP4, CENPX, CDKN1B, MAPRE1, RNF149, SNX9, MIDN, GFER, PPP2R5E, PIM3, TIMP1, ABRACL, HK1, RAP1A, PCSK7, LGMN, SF3B3, BIN1, TNFAIP3, PPA1, SERPINE2, HLA-DRA, REXO2, SELENOH, SYTL1, HMGXB3, BCL2, MPDU1, NLRP1, SLC39A10, NANS, TAGAP, PSMB6, ESYT1, ACAP1, ZDHHC24, CCDC12, SDF2L1, CXCR3, DLD, ZNF791, RNF166, TMED3, IFI27L2, PPP2R5C, CCDC167, IBTK, OSBPL8, RSRP1, RDX, STOML2, KIFAP3, CALR, GADD45B, TMX1, LPIN1, MRPL36, GNPTAB, CAPG, MAN1A2, POMP, ZFAND5, TUBA1A, TXN, CLIP1, ABCF1, DIP2A, BTG3, PSMA5, NFKBIA, AFTPH, HSBP1, HUWE1, UQCC2, ALYREF, PRKCA, WHRN, TNFRSF9, NASP, GLRX, ARMC1, UQCRQ, HIBCH, CHST7, CYTH1, PDIA6, STK40, DPM2, SSBP3, BIRC3, SEL1L3, SRP14, CCDC107, ING5, CPPED1, PRELID1, ZNRF2, ATXN10, PDLIM2, ITGB2, FBRS, C5orf24, USP7, NKG7, ATP13A3, VAV1, GLIPR2, LAG3, NBEAL2, RALA, OPTN, CNIH4, TNKS2, ARHGEF3, PACS1, TRAK2, PSMB3, PDCD4, OGDH, TMEM126A, CMTM7, NDUFAB1, ITGB1, CCT4, SEMA4D, NPM1, TRABD, OCIAD2, RAB11A, TMC8, PSMD14, ZNF101, CHURC1, CAPZB, CCDC47, SLC4A7, SDF4, ARHGAP45, EIF1AX, BACH1, CANX, EED, PRDM8, TOLLIP, GRB2, JUNB, GSTP1, IL18R1, CRNKL1, TMEM263, EVL, ICAM2, SNUPN, CENPK, GPATCH4, HDIP1, EIF4G1, MDFIC, TESPA1, EMP3, PTPN1, PIP4K2A, CCNL1, OXCT1, MPHOSPH8, MOB2
